Source: Rummagene, which extracts columns of genes from supplementary tables. Genes are given as human symbols even where the study used another organism, and not in the table's order.

Genes (9): APOL2, CCL19, CD40, CGB5, FAS, MYLK, P2RY11, PTPRO, RXRA
Column: v1.xml-Table_2-Genesymbol

Paper: PMC4394366
